Paper: PMC5713702
Gene lists read by software from the paper's tables and supplementary files (Rummagene). Names were converted to human gene symbols, whatever the organism studied; row order is not kept.

Column: copd-12-3381.nxml--Symbols
Caption: As shown in **Table 6**  miRNA–target interactions between differentially expressed miRNAs and mRNA in severe vs mild AATD emphysema patientshsa-miR-335-5pOLFM4NR4A2JUPSLC2A3NR4A1NFIL3ST14TRIB1RNF157EGR3MAFBUpregulated miRNA IDhsa-miR-874-3phsa-miR-193b-3p
Genes (24): CAMP, CD24, CLEC5A, CRISP3, EGR3, EREG, G0S2, HBEGF, HLA-DRB5, ID1, IL1B, JUP, LTF, MMP8, NR4A2, NR4A3, OLFM4, OSM, PDK4, PTGS2, SNAI1, SOCS3, XCL2, ZNF208

Column: copd-12-3381.nxml--Downregulated_miRNA_ID
Genes (11): EGR3, JUP, MAFB, NFIL3, NR4A1, NR4A2, OLFM4, RNF157, SLC2A3, ST14, TRIB1
